Source: Rummagene, which extracts columns of genes from supplementary tables. Genes are given as human symbols even where the study used another organism, and not in the table's order.

Genes (98): ACOXL AFF3 AMPH ANKRD55 ANXA3 ARID5B ATG5 B3GNT2 BLK BLTP1 C1orf141 CCL21 CCR6 CD226 CD244 CD28 CD83 CDK6 CHSY3 COG6 CTLA4 CUL5 DENND1B DOCK1 ELMO1 EOMES EXOC2 FADS2 FAP FCGR2A FLACC1 ICOSLG IFIH1 IFNGR2 IFNLR1 IL13 IL23R IL2RA IL2RB IL6R ILF3 IRF4 IRF5 JAZF1 KAT2A LBH LCE3B MACIR MECP2 MMEL1 MTF1 NFIX NFKBIE NOS2 P4HA2 PADI4 PLCL2 PLD4 POLI PPIL4 PRKCH PRR5L PTPN2 PTPN22 PTPRC QTRT1 RAD51B RASGRP1 RCAN1 REL RIGI RMI2 RPS6KA4 RSBN1 RTKN2 RUNX1 SFTPD SPRED2 SRCAP STAG1 STAT2 STAT4 SUOX SYNGR1 TEC TNFAIP3 TNFRSF9 TNIP1 TPD52 TRAF3IP2 TYK2 UBASH3A UBE2L3 VPS37C YDJC ZC3H12C ZMIZ1 ZPBP2
Column: annrheumdis-2018-214649supp002.xlsx-Supplementary_Table_1-Closest_gene_s

Genes (88): ACOXL AFF3 AMPH ANKRD55 ANXA3 ARAP1 ARID5B ATG5 ATM B3GNT2 BLK C1QBP CARD14 CCR6 CD2 CD226 CD28 CD40 CD5 CD83 CDK2 CDK6 CEP57 CLNK COG6 CTLA4 DENND1B DOCK1 EOMES ETS1 ETV7 FCGR2A FCGR2B FCRL3 GATA3 GRHL2 IFNGR2 IL12B IL20RB IL23R IL2RA IL2RB IL6R ILF3 IRAK1 IRF4 IRF5 IRF8 JAZF1 KLF4 LBH MED1 NFIX NFKBIE NOS2 P2RY10 PADI4 PLCL2 PPIL4 PRDM1 PRKCH PRKCQ PRR5L PTPN2 PTPN22 PTPRC RAD51B RASGRP1 RCAN1 REL RIGI RTKN2 RUNX1 SFTPD SPRED2 STAT4 SYNGR1 TAGAP TEC TNFAIP3 TNFRSF9 TPD52 TRAF3IP2 TXNDC11 TYK2 UBASH3A WDFY4 ZNF438
Column: annrheumdis-2018-214649supp002.xlsx-Supplementary_Table_1-Reported_gene_s

Genes (28): AARS2 ALDH2 ATF6 AVPR2 CACNB1 CTLA4 DGKA DNMT1 ERBB2 FADS1 FCGR2A FTH1 HIF1A ICAM1 IDH3G IFNGR1 IL2RA IL6R PCCB PDE1B PDHB PRKAG1 PRKCZ RDH5 SDHC SH2B3 THRA TYK2
Column: annrheumdis-2018-214649supp002.xlsx-Supplementary_Table_2-Drug_Targets

Genes (10): CDK2 DGKA GLS2 GPX3 ICAM1 IFNGR1 KEAP1 PDE4A RDH5 SHMT2
Column: annrheumdis-2018-214649supp002.xlsx-Supplementary_Table_3-Drug_Targets

Genes (8): CDK2 GLS2 ICAM1 IFNGR1 KEAP1 PDE4A RDH5 SHMT2
Column: annrheumdis-2018-214649supp002.xlsx-Supplementary_Table_5-Unnamed_17

Genes (162): AARS2 ACAT1 ACTN1 ADSS1 ALDH2 ANXA5 ASRGL1 ATF4 ATF6 ATM ATOX1 ATP1A1 AVPR2 B4GALT3 BCAT1 BECN1 C1QBP C1R CACNA1I CACNB1 CALR CAST CCR5 CD2 CD247 CD3E CD4 CDK2 CDK4 CDK6 CDKN1A CHD1 CKS1B CNR2 COX4I1 COX8A CTLA4 CYP51A1 DARS2 DGKA DLG4 DNMT1 DPP4 ENO1 ERBB2 ESRRA FADS1 FADS2 FARSA FCER1G FCGR2A FDX1 FEN1 FTH1 FYN GAPDH GCA GCAT GCDH GLS GLS2 GPX3 GSN H1-4 HARS1 HDAC2 HIF1A HLA-A HLA-DQB1 HLA-DRB1 HMOX2 HSD17B1 HSD17B6 ICAM1 IDH3G IFNAR2 IFNGR1 IFNGR2 IL11RA IL2RA IL2RB IL6R ISYNA1 ITGAL JAK3 KCNN1 KCNN3 KEAP1 KRT10 LDLR LRP1 MAPK1 MAPK3 MPG NAGLU NCF4 NDUFB3 NDUFB6 NDUFS2 NDUFV2 NDUFV3 NEIL2 NFKBIA NR1I3 P4HA2 PAM PARK7 PCCB PDE1B PDE4A PDE9A PDHB PHB2 PIK3R2 POLA2 PPIF PRDX2 PRDX5 PRDX6 PRKAA1 PRKAG1 PRKCQ PRKCZ PTGER4 PTGES3 PTK6 PYGM RARA RCAN1 RDH13 RDH5 RENBP RPL3 S100A13 S1PR5 SDHB SDHC SH2B3 SHMT2 SIGMAR1 SLAMF7 SLC1A4 SLC22A5 SLC29A1 SLC36A1 SLC5A2 SMO SSTR3 STAT5B STIP1 TAB1 THRA TNFSF11 TNNC2 TOP2A TUBE1 TUBG1 TYK2 VAMP1 VEGFA VEGFB VKORC1
Column: annrheumdis-2018-214649supp002.xlsx-Supplementary_Table_7-Interacting_gene

Paper: PMC6691931
